Source: Rummagene, which extracts columns of genes from supplementary tables. Genes are given as human symbols even where the study used another organism, and not in the table's order.

Genes (14): AGO2, FUS, HNRNPU, IGF2, IGF2BP1, IGF2BP2, IGF2BP3, MEPCE, RBFOX2, SRSF1, STAU1, TARDBP, TNRC6A, TNRC6B
Column: BMRI2015-671950.nxml--Gene
Caption: For lncRNA FTX, HNRNPU-AS1, and MALAT1, the top 10 predictive proteins are listed in **Table 2**  The top 10 ranked proteins for lncRNA FTX, HNRNPU-AS1 and MALAT1TIA1SFRS1RBFOX2EIF2C1QKIMOV10IGF2HNRNPUSTAU1SFPQCDK9CTCFNXF1LRRK2SSB

Genes (15): AGO1, CDK9, CTCF, HNRNPU, IGF2, LRRK2, MOV10, NXF1, QKI, RBFOX2, SFPQ, SRSF1, SSB, STAU1, TIA1
Column: BMRI2015-671950.nxml--Gene_1

Genes (8): AGO1, ELAVL1, FUS, IGF2, IGF2BP1, MEPCE, PTBP1, TARDBP
Column: 671950.f1.docx-0-RP4-665J23_1_NONCODE_ID_NONHSAT004412
Caption: Figure S1 -The ROC curve and AUC value LPIHN, PRINCE and RWR on the new dataset.Figure S2 - Comparsion of AUC by LPIHN on different intervals .lncRNAs are grouped into four equal intervals according to the different number of interactions. Then, AUC values of different intervals are displayed.Table S1 - The top 10 ranked proteins for lncRNA RP4-665J23.1 and RP11-18I14.10.Table S2 - Top candidate proteins predicted by LPIHN with reference support and their ranks predicted by PRINCE and RWR

Genes (9): AGO1, AGO2, AGO4, CTCF, IGF2, MEPCE, MOV10, PTBP1, SRSF1
Column: 671950.f1.docx-0-RP4-665J23_1_NONCODE_ID_NONHSAT004412_3

Genes (8): FUS, HNRNPU, IGF2BP1, IGF2BP2, IGF2BP3, PTBP1, SRSF1, TIA1
Column: 671950.f1.docx-1-FTX

Paper: PMC4709602
